Paper: PMC11488580 (part 1 of 2)
Gene lists read by software from the paper's tables and supplementary files (Rummagene). Names were converted to human gene symbols, whatever the organism studied; row order is not kept.

Column: ijbsv20p5027s1.pdf-3-CCL11
Genes (7): APOD, CCL2, MGST1, NPPC, PLA2G2A, SPARCL1, SPTSSA

Column: ijbsv20p5027s2.xlsx-Table_S10-Table_S10_DEGs_for_myo-_fibroblasts_subtypes
Genes (2060): A2M, A4GALT, AASS, ABCA10, ABCA6, ABCA8, ABCA9, ABCC1, ABCC9, ABCE1, ABHD14A, ABHD2, ABHD5, ABI3BP, ABL2, ABLIM1, ACKR3, ACKR4, ACLY, ACSL1, ACSL4, ACTA1, ACTA2, ACTB, ACTG1, ACTN1, ACTN4, ACTR3, ACVRL1, ADAM12, ADAM9, ADAMTS1, ADAMTS12, ADAMTS15, ADAMTS2, ADAMTS4, ADAMTS5, ADAMTSL1, ADAMTSL2, ADAMTSL3, ADAMTSL4, ADD3, ADGRD1, ADGRE3, ADH1B, ADI1, ADIRF, ADM, ADRM1, AEBP1, AFF1, AGAP1, AGFG1, AGO2, AGT, AHCYL1, AHNAK, AHR, AHSA1, AIF1L, AK1, AKAP12, AKAP9, AKIRIN1, AKR1A1, AKR1B1, AKR1C1, AKR1C2, AKR1C3, AKR7A2, ALDH18A1, ALDH1A1, ALDH1A2, ALDH1A3, ALDH2, ALDH7A1, AMBRA1, AMD1, ANAPC16, ANG, ANGPT1, ANGPTL2, ANGPTL4, ANGPTL5, ANK2, ANKH, ANKHD1, ANKRD10, ANO1, ANO6, ANP32E, ANTXR1, ANTXR2, ANXA1, ANXA11, ANXA2, ANXA4, ANXA5, ANXA6, ANXA7, AOC3, AOPEP, AOX1, AP2M1, AP2S1, AP3S1, APBB1IP, APBB2, APLNR, APLP2, APOD, APOE, APOL6, APP, APPL1, APRT, ARF4, ARF5, ARF6, ARGLU1, ARHGAP10, ARHGAP15, ARHGAP24, ARHGAP26, ARHGAP29, ARHGAP6, ARHGEF12, ARID1B, ARID5B, ARL15, ARL2, ARL4D, ARL6IP5, ARLN, ARMC9, ARPC1B, ARPC2, ARPC5L, ARRDC3, ASAP1, ASH1L, ASPH, ASPN, ASXL1, ATF3, ATF4, ATG101, ATOX1, ATP10D, ATP13A3, ATP1A1, ATP1B3, ATP2B4, ATP5F1A, ATP5F1B, ATP5F1C, ATP5F1D, ATP5F1E, ATP5IF1, ATP5MC1, ATP5MC2, ATP5MC3, ATP5ME, ATP5MG, ATP5MJ, ATP5MK, ATP5PB, ATP5PD, ATP5PF, ATP5PO, ATP6V0C, ATP6V0E1, ATP9B, ATRAID, ATXN1, AUTS2, AXL, B2M, B4GALT1, BACH2, BAG1, BAG2, BAG3, BAIAP2, BAIAP2L1, BANF1, BASP1, BAX, BAZ1A, BAZ2B, BBLN, BCAS3, BCHE, BCL2L14, BCL3, BCL7B, BEX3, BGN, BHLHE40, BICC1, BICD1, BIN1, BIRC6, BLOC1S1, BLVRB, BMERB1, BMP1, BMP5, BMPR2, BNC2, BRAF, BRD2, BRI3, BRIX1, BSG, BST1, BST2, BTBD3, BTG1, BTG2, BTG3, BUD23, BUD31, BZW1, BZW2, C11orf58, C11orf96, C12orf75, C16orf89, C17orf58, C1GALT1, C1QBP, C1QTNF1, C1QTNF2, C1R, C1RL, C1S, C1orf122, C1orf21, C3, C5orf15, C5orf24, C7, C9, CAB39, CAB39L, CACNA1C, CACNA1D, CACNB2, CADM3, CADPS2, CALD1, CALHM2, CALM1, CALM2, CALU, CAMK1D, CAMK2D, CAMK2N1, CANX, CAP1, CAPG, CAPN2, CAPZB, CARHSP1, CARMIL1, CASK, CASP4, CAST, CAT, CAV1, CAV2, CAVIN1, CAVIN3, CBLB, CCBE1, CCDC102B, CCDC47, CCDC80, CCL11, CCL2, CCL21, CCN1, CCN2, CCN4, CCN5, CCND2, CCND3, CCNDBP1, CCNL1, CCNL2, CCPG1, CCSER1, CCT2, CCT3, CCT5, CCT6A, CD151, CD248, CD276, CD302, CD34, CD44, CD46, CD55, CD58, CD59, CD63, CD74, CD81, CD82, CD9, CD99, CDC26, CDC42, CDC42EP2, CDC42EP3, CDC42EP4, CDC42SE1, CDH11, CDH13, CDH19, CDK13, CDK14, CDK6, CDKAL1, CDKN1A, CDKN1C, CDV3, CEBPB, CEBPD, CEBPZ, CELF2, CENPP, CERCAM, CERS2, CERS6, CFAP298, CFAP97, CFD, CFH, CFI, CFL1, CFL2, CHCHD10, CHCHD3, CHD1, CHIC2, CHLSN, CHMP1B, CHMP4B, CHN1, CHORDC1, CHPF, CHRDL1, CHRDL2, CHST11, CILP, CIRBP, CIRSR, CITED2, CKAP4, CKB, CKS1B, CLASP2, CLDN11, CLEC11A, CLEC14A, CLEC3B, CLIC1, CLINT1, CLIP1, CLTB, CLU, CLVS1, CMTM3, CMTM7, CNBP, CNN1, CNN2, CNN3, CNTN4, COA4, COL12A1, COL14A1, COL15A1, COL16A1, COL18A1, COL1A1, COL1A2, COL21A1, COL3A1, COL4A1, COL4A2, COL4A4, COL5A1, COL5A2, COL6A1, COL6A2, COL6A3, COL8A1, COLEC11, COLEC12, COMP, COPA, COPG1, COPZ2, COQ10B, CORIN, COX6C, COXFA4, COXFA4L2, CPD, CPE, CPED1, CPNE8, CPQ, CPXM1, CPXM2, CRABP2, CREB3L1, CREB3L2, CREB5, CREM, CRIM1, CRIP1, CRIP2, CRISPLD2, CRLF1, CRTC3, CRYAB, CRYL1, CSF1, CSGALNACT2, CSNK1A1, CSRNP1, CSRP1, CSRP2, CST3, CSTB, CTBP2, CTHRC1, CTSA, CTSB, CTSC, CTSF, CTSH, CTSK, CTSL, CTSZ, CUTA, CXCL1, CXCL12, CXCL14, CXCL2, CXXC5, CYB5A, CYB5R3, CYBA, CYBRD1, CYCS, CYGB, CYP1B1, CYP4B1, CYP7B1, DAAM1, DAB2, DAGLB, DAP, DAPK3, DBI, DBN1, DCAF13, DCLK1, DCN, DCXR, DDAH1, DDAH2, DDIT4, DDR2, DDX17, DDX18, DDX21, DDX24, DDX27, DDX3X, DDX3Y, DDX5, DEK, DENND2B, DENND5A, DEPP1, DGKH, DGKI, DHRS3, DHX15, DHX36, DIAPH1, DIAPH2, DIMT1, DIO2, DIP2C, DKC1, DKK3, DLC1, DLG1, DLG2, DLGAP4, DLK1, DMD, DNAJA1, DNAJB1, DNAJB4, DNAJC2, DNM1, DNMBP, DNTTIP2, DOCK1, DOCK4, DOK5, DPT, DPYD, DPYSL2, DPYSL3, DRAM1, DST, DSTN, DTNA, DTWD2, DUSP1, DUSP6, DUT, DYNC1I2, DYNC2LI1, DYNLL1, DYNLT1, EBF1, EBF2, EBNA1BP2, ECM1, ECRG4, EDF1, EDIL3, EDNRA, EDNRB, EEF1A1, EEF1B2, EEF1D, EEF1G, EEF2, EEF2K, EFEMP1, EFEMP2, EFHD1, EGFR, EGR1, EGR2, EGR3, EID1, EIF1, EIF1AX, EIF1B, EIF2S1, EIF3A, EIF3B, EIF3C, EIF3I, EIF3J, EIF3M, EIF4A1, EIF4A3, EIF4B, EIF4E, EIF4G1, EIF4G2, EIF4G3, EIF5, EIF5A, EIF5B, ELL, ELL2, ELMO1, ELN, ELOC, ELOVL5, EMILIN1, EMILIN2, EML4, EMP1, EMP2, EMP3, ENAH, ENC1, ENO1, ENPP2, ENTPD1, EPAS1, EPB41L3, EPHA3, EPHX1, EPS15, ERF, ERGIC1, ERRFI1, ESD, ESYT2, ETF1, ETS2, ETV6, EVA1C, EVL, EXOC4, EXOSC7, EXT1, EZR, F10, F2R, F3, FAAP20, FABP3, FADS1, FAF1, FAIM2, FAM107B, FAM114A1, FAM13A, FAM168A, FAP, FARP1, FAT1, FAT4, FAU, FBL, FBLIM1, FBLN1, FBLN2, FBLN5, FBN1, FBXL7, FBXO32, FCGRT, FCHSD2, FEM1C, FERMT2, FEZ1, FGF14, FGF2, FGF7, FGFBP2, FGFR1, FGL2, FHL1, FHL2, FHL3, FIBIN, FIBP, FILIP1, FILIP1L, FKBP10, FKBP1A, FKBP5, FLNA, FLNB, FLRT2, FMNL2, FMNL3, FMO2, FMO3, FMOD, FN1, FNIP2, FOS, FOSB, FOSL1, FOSL2, FOXN3, FOXO1, FOXO3, FOXP1, FRMD4A, FRMD4B, FRZB, FSCN1, FST, FSTL1, FTH1, FTL, FTO, FUCA2, FUT8, FXYD1, FXYD5, FXYD6, FYN, G0S2, G3BP1, GABARAP, GABARAPL1, GABARAPL2, GADD45B, GADD45G, GAP43, GAPDH, GAREM1, GAS1, GAS6, GAS7, GASK1B, GATA6, GATAD2A, GBE1, GBP1, GCLM, GDI2, GEM, GFPT2, GFRA1, GGT5, GJA1, GLIPR1, GLIPR2, GLIS3, GLRX, GLRX3, GLT8D1, GLT8D2, GLUL, GNAI1, GNAI3, GNAS, GNB2, GNG11, GNL2, GNL3, GNPNAT1, GOLIM4, GOLM1, GPATCH4, GPATCH8, GPBP1, GPC1, GPC3, GPC6, GPCPD1, GPHN, GPM6B, GPNMB, GPRC5A, GPX3, GPX4, GPX7, GPX8, GRB10, GRINA, GRK5, GRN, GRPEL1, GSE1, GSN, GSPT1, GSTM3, GSTM5, GSTO1, GSTP1, GTF2I, GTF3A, GTPBP4, GUCY1A1, GUCY1A2, GUK1, GULP1, GXYLT2, GYPC, H2AZ1, H3-3A, H3-3B, H4C3, HAS1, HAS2, HBEGF, HCFC1R1, HDLBP, HEG1, HELZ, HEPH, HERC1, HERC2, HES1, HEXA, HEXB, HEYL, HGF, HIF1A, HIF3A, HIGD2A, HINT2, HIP1, HIVEP3, HK1, HLA-A, HLA-B, HLA-C, HLA-DRA, HLA-DRB1, HLA-E, HMCN1, HMGA1, HMGN1, HMGN3, HMOX1, HNRNPA0, HNRNPA1, HNRNPA1L3, HNRNPAB, HNRNPD, HNRNPDL, HNRNPF, HNRNPH1, HNRNPH2, HNRNPH3, HNRNPLL, HNRNPR, HNRNPU, HOMER1, HOOK2, HOPX, HRH1, HSD11B1, HSD3B7, HSP90AA1, HSP90AB1, HSPA1A, HSPA1B, HSPA8, HSPA9, HSPB1, HSPB6, HSPB8, HSPD1, HSPE1, HSPH1, HTRA1, HTRA3, ICAM1, ID1, ID2, ID3, ID4, IDH2, IDI1, IER2, IER3, IER3IP1, IFI16, IFI27, IFI6, IFITM2, IFITM3, IFNAR1, IFNGR2, IFRD1, IGF1, IGF1R, IGF2, IGFBP2, IGFBP3, IGFBP4, IGFBP5, IGFBP6, IGFBP7, IKBIP, IL11RA, IL15RA, IL16, IL1R1, IL33, IL6, IL6ST, ILF2, ILK, IMMP2L, IMP4, INAFM1, INHBA, INMT, INPP1, INSIG1, INTS6, IPO7, IRF1, IRF2BPL, ISG20, ISLR, ISYNA1, ITGA1, ITGA5, ITGA8, ITGAV, ITGB1, ITGB1BP1, ITGB5, ITGBL1, ITM2A, ITM2B, ITPR1, ITPRIPL2, JAG1, JARID2, JMJD6, JPT1, JUN, JUNB, JUND, KALRN, KANK1, KAT6B, KAZN, KCTD9, KDELR1, KDELR3, KDM6B, KHDRBS3, KIAA0040, KIAA1217, KIF13A, KIF26B, KIF5B, KLF10, KLF12, KLF2, KLF3, KLF4, KLF6, KLF9, KLHDC2, KPNA2, KPNB1, KRAS, KRT10, LAMA2, LAMA4, LAMB1, LAMB2, LAMC1, LAMP1, LAP3, LAPTM4A, LARP6, LBH, LDAF1, LDB2, LDHA, LDLR, LDLRAD4, LEPR, LGALS1, LGALS3, LGALS3BP, LHFPL2, LHFPL6, LIFR, LIMA1, LIMCH1, LIMS1, LITAF, LMCD1, LMNA, LOC102724594, LOX, LOXL1, LOXL2, LPAR1, LPCAT2, LPP, LRCH1, LRRC17, LRRC59, LRRC8C, LRRFIP1, LRRFIP2, LRRN4CL, LSAMP, LSM12, LSM7, LSP1, LTBP1, LTBP2, LTBP3, LTBP4, LTC4S, LUC7L3, LUM, LY6E, MACF1, MAFB, MAFF, MAGED1, MAGED2, MAGI2, MAMDC2, MAML2, MAOB, MAP1A, MAP1B, MAP1LC3B, MAP2K3, MAP3K5, MAP3K8, MAP4K3, MAP4K4, MAP4K5, MAP7D1, MAPK10, MAPK1IP1L, MAPK6, MAPRE1, MAPRE2, MARCKSL1, MARVELD1, MAT2A, MATN2, MB, MB21D2, MBD5, MBNL2, MBP, MCL1, MCUB, MDK, MDM4, MED13L, MED4, MEDAG, MEIS1, MEIS2, MESD, METAP2, METRNL, MFAP2, MFAP4, MFAP5, MGAT1, MGLL, MGP, MGST1, MGST2, MGST3, MICAL2, MICOS10, MICOS10-NBL1, MIDN, MITF, MKLN1, MLLT11, MMP14, MMP19, MMP2, MMP23B, MON2, MORF4L2, MOXD1, MPRIP, MPZL1, MRFAP1, MRGPRF, MRPL32, MRPL51, MRPS6, MRTO4, MSC, MSRB2, MSRB3, MSX2, MT-ATP6, MT-ATP8, MT-CO1, MT-CO2, MT-CO3, MT-CYB, MT-ND1, MT-ND2, MT-ND3, MT-ND4, MT-ND4L, MT-ND5, MT-ND6, MT1A, MT1E, MT1M, MT1X, MT2A, MTCH1, MTHFD1L, MTHFD2, MTPN, MTUS1, MXRA5, MXRA8, MYADM, MYC, MYH10, MYH9, MYL2, MYL6, MYL9, MYLK, MYO10, MYO1B, MYO1D, MYO1E, MYO9B, MYOC, MYOF, N4BP2L2, NAA50, NAALADL2, NABP1, NAF1, NAGK, NAMPT, NANS, NAP1L1, NAPA, NASP, NAV1, NAV2, NAV3, NBAS, NBEAL1, NBPF14, NBPF15, NBPF19, NBPF26, NCALD, NCAM2, NCOA7, NDFIP1, NDRG1, NDRG2, NDUFA1, NDUFB2, NDUFB8, NDUFC1, NDUFC2-KCTD14, NEBL, NEDD8-MDP1, NEDD9, NEGR1, NEK7, NENF, NEXN, NFASC, NFAT5, NFATC2, NFE2L2, NFIA, NFIB, NFIL3, NFKB1, NFKBIA, NFKBIZ, NGF, NHERF2, NHP2, NHSL1, NICOL1, NID1, NID2, NIFK, NINJ2, NIP7, NKD2, NME1, NME1-NME2, NME2, NME4, NNMT, NOC3L, NOLC1, NOP10, NOP16, NOP53, NOP56, NOP58, NOTCH3, NOVA1, NPC2, NPDC1, NPIPB5, NPM1, NPNT, NPPC, NPR1, NPTN, NPY1R, NQO1, NQO2, NR2F1, NR2F2, NR4A1, NR4A2, NR4A3, NRBF2, NREP, NRIP1, NRP1, NRP2, NT5E, NTM, NTN4, NTRK2, NUCB2, NUCKS1, NUCLEOLIN, NUDT4, NUFIP2, NUMB, NUPR1, NXN, NXT1, OAF, OAZ1, ODF2L, OGN, OLFML1, OLFML2B, OLFML3, OMD, ORMDL1, OSBPL8, OSBPL9, OSMR, OSR1, OSR2, OSTC, OXR1, P3H1, P3H3, P3H4, P4HA2, P4HB, PA2G4, PABPC1, PAK1IP1, PAK2, PALLD, PALM, PALM2AKAP2, PALMD, PAMR1, PAPOLA, PAPSS1, PAPSS2, PARD3, PARD3B, PARVA, PAWR, PBX1, PBX3, PCBP1, PCDH7, PCDH9, PCGF5, PCOLCE, PCOLCE2, PCSK5, PCSK6, PDCD5, PDE3B, PDE4D, PDE4DIP, PDGFC, PDGFD, PDGFRA, PDGFRB, PDGFRL, PDIA4, PDK4, PDLIM1, PDLIM2, PDLIM3, PDLIM4, PDLIM5, PDLIM7, PDPN, PDZRN3, PEA15, PEAK1, PER1, PET100, PFDN2, PFDN5, PFKP, PFN1, PFN2, PGD, PGF, PGK1, PGM2L1, PGM3, PHACTR2, PHF14, PHF20, PHF21A, PHGDH, PHLDA1, PHLDA2, PHLDA3, PHLDB1, PHLDB2, PHYKPL, PI16, PIAS1, PID1, PIEZO2, PIGT, PIK3R1, PIM1, PIM3, PIP4P2, PITPNB, PKM, PKN2, PLA2G2A, PLA2G5, PLAAT3, PLAAT4, PLAC9, PLAT, PLAU, PLAUR, PLBD1, PLCB1, PLD3, PLEC, PLEKHA6, PLEKHA7, PLEKHH2, PLEKHM2, PLIN2, PLIN3, PLOD2, PLP2, PLPBP, PLPP1, PLPP3, PLS3, PLSCR1, PLXDC1, PLXDC2, PLXNA2, PMEPA1, PMP22, PNKD, PNO1, PNPLA8, PNRC1, PNRC2, PODN, POGZ, POLD4, POLR1F, POLR2A, POLR2L, POMP, POSTN, PPA1, PPDPF, PPFIBP1, PPIB, PPIC, PPP1CB, PPP1CC, PPP1R12B, PPP1R14A, PPP1R14B, PPP1R15A, PPP4R2, PPP6R3, PPTC7, PRCP, PRDM6, PRDX1, PRDX4, PRDX5, PRELID1, PRELP, PRH1, PRICKLE2, PRKAG2, PRKCA, PRKD1, PRKG1, PRMT2, PRNP, PROCR, PRP4K, PRPF40A, PRPF8, PRRC2C, PRRX1, PRRX2, PRSS23, PRXL2C, PSAP, PSD3, PSMA2, PSMA3, PSMA7, PSMD11, PSMD7, PSME2, PTBP2, PTCD1, PTEN, PTGDS, PTGES, PTGFR, PTGFRN, PTGIR, PTGIS, PTGS2, PTK2, PTK7, PTMA, PTMS, PTN, PTP4A1, PTP4A2, PTPN13, PTPN14, PTPRD, PTPRG, PTPRK, PTPRM, PTPRS, PTRH2, PTTG1IP, PTX3, PUM2, PXDC1, PXN, QSOX1, RAB13, RAB2A, RAB31, RAB32, RAB5IF, RAB7A, RAB8B, RAC1, RAD23A, RAD23B, RAI14, RAMP1, RAMP2, RAN, RANBP2, RANBP9, RAP1B, RARRES1, RARRES2, RASA1, RASAL2, RASD1, RBFOX2, RBM3, RBM6, RBM8A, RBMS1, RBMS3, RBP1, RBPMS, RCN2, RCN3, RDH10, REL, RELB, RERE, RERG, REV3L, REX1BD, REXO2, RFK, RGCC, RGMA, RGS10, RGS2, RGS3, RHEB, RHOA, RHOB, RHOBTB3, RHOC, RHOQ, RIF1, RIN2, RIOK1, RNASE4, RNASEK, RND3, RNF115, RNF13, RNF149, RNF24, RNH1, ROBO1, ROBO2, ROCK2, ROR1, ROR2, RORA, RPF2, RPL12, RPL13A, RPL15, RPL17, RPL17-C18orf32, RPL18, RPL21, RPL22, RPL22L1, RPL23, RPL23A, RPL24, RPL27, RPL27A, RPL28, RPL29, RPL30, RPL32, RPL36, RPL36A, RPL37, RPL37A, RPL39, RPL4, RPL41, RPL5, RPL7, RPL7A, RPL7L1, RPLP0, RPLP1, RPS10, RPS10-NUDT3, RPS11, RPS12, RPS15A, RPS17, RPS18, RPS19, RPS2, RPS20, RPS21, RPS24, RPS26, RPS27L, RPS29, RPS3A, RPS4X, RPS4Y1, RPS6KA3, RPS7, RPS8, RPSA, RRAS, RRBP1, RRP15, RRS1, RSL1D1, RSPO3, RSRP1, RTL8C, RTN3, RTN4, RTRAF, RUNX1, RUNX1T1, RYBP, RYR2, S100A10, S100A11, S100A13, S100A16, S100A4, S100A6, S1PR2, SAMD4A, SAMHD1, SAT1, SAT2, SBF2, SCARA5, SCCPDH, SCGB1A1, SCGB3A1, SCN7A, SCP2, SCPEP1, SCRG1, SDC2, SDC4, SDCBP, SDCCAG8, SDK1, SEC13, SEC14L1, SEC23A, SEC24D, SEC31A, SEC61A1, SEC61B, SEC61G, SEH1L, SELENOF, SELENOK, SELENOM, SELENOP, SELENOS, SEMA3B, SEMA3C, SEMA5A, SERBP1, SERF2, SERINC3, SERPINB1, SERPINE1, SERPINE2, SERPINF1, SERPING1, SERPINH1, SERTAD1, SERTAD2, SESN3, SESTD1, SET, SETBP1, SFPQ, SFRP1, SFRP2, SFRP4, SGCD, SGCE, SGIP1, SGK1, SGMS2, SH3BGRL, SH3BGRL3, SH3D19, SH3PXD2A, SH3PXD2B, SIK2, SIPA1L1, SIRAL2, SIRPA, SKAP2, SKIL, SLC16A1, SLC16A7, SLC19A2, SLC20A1, SLC25A37, SLC25A4, SLC25A5, SLC25A6, SLC29A1, SLC2A3, SLC38A2, SLC39A11, SLC39A13, SLC39A14, SLC3A2, SLC40A1, SLC43A3, SLC4A7, SLC66A3, SLCO3A1, SLIT2, SLIT3, SLPI, SLTM, SMAD3, SMARCA2, SMIM14, SMIM26, SMIM3, SMIM7, SMOC2, SMS, SMURF2, SMYD3, SNAI2, SND1, SNED1, SNF8, SNRPB, SNRPD1, SNRPD2, SNRPE, SNRPG, SNU13, SNX3, SNX9, SOAT1, SOCS3, SOCS5, SOD2, SOD3, SON, SORBS1, SORBS3, SOX4, SOX9, SPAG9, SPARC, SPARCL1, SPART, SPATS2, SPATS2L, SPECC1L, SPHK1, SPIDR, SPIN1, SPINT2, SPOCK1, SPON1, SPON2, SPRED1, SPRY1, SPSB1, SPTBN1, SPTSSA, SQSTM1, SRGAP1, SRGAP2, SRGN, SRI, SRM, SRP14, SRPX, SRRM2, SRSF1, SRSF2, SRSF3, SRSF5, SRSF7, SRSF9, SSB, SSBP2, SSBP3, SSC5D, SSH2, SSR2, SSR3, ST3GAL1, ST3GAL5, STAT2, STAT3, STEAP1B, STEAP2, STEAP4, STIM1, STING1, STIP1, STK17A, STK17B, STK40, STMN1, STMP1, STOM, STON1, STRAP, STX4, STXBP6, SUGCT, SULF1, SUMF2, SUMO3, SVEP1, SVIL, SYAP1, SYF2, SYNCRIP, SYNE1, SYNE2, SYNJ2, SYNPO, SYTL2, TACC1, TAF1D, TAF7, TAGLN, TAGLN2, TANC1, TANC2, TASP1, TAX1BP3, TBC1D12, TBC1D15, TBL1XR1, TCAP, TCEAL1, TCEAL3, TCEAL4, TCEAL8, TCF12, TCF21, TCF25, TCF4, TCF7L2, TCIM, TCN2, TCP1, TEAD1, TECR, TENM3, TENM4, TENT5A, TES, TFAM, TFPI, TGFB1, TGFB1I1, TGFB3, TGFBI, TGFBR2, TGFBR3, TGIF1, TGM2, TGOLN2, TGS1, THBD, THBS1, THBS2, THBS4, THSD4, THUMPD1, THY1, TIAM1, TIMM13, TIMP1, TIMP2, TIMP3, TINAGL1, TIPARP, TJP1, TJP2, TLCD4, TLE4, TLE5, TLL2, TLN1, TLNRD1, TM2D3, TM4SF1, TMBIM4, TMBIM6, TMCO1, TMED2, TMED3, TMED5, TMED9, TMEM106C, TMEM109, TMEM119, TMEM150C, TMEM167A, TMEM176A, TMEM176B, TMEM179B, TMEM204, TMEM230, TMEM263, TMEM47, TMEM50B, TMEM59, TMEM70, TMOD3, TMSB10, TMSB4X, TMT1A, TMTC1, TNC, TNFAIP2, TNFAIP6, TNFRSF12A, TNFRSF19, TNFRSF1A, TNFSF10, TNFSF13B, TNIK, TNNC1, TNNI3, TNRC6B, TNRC6C, TNS1, TNS3, TNXB, TOMM40, TOP1, TP53I3, TPBG, TPI1, TPM1, TPM2, TPM3, TPM4, TPPP3, TPST1, TPST2, TPT1, TRA2B, TRIB1, TRIM47, TRIM56, TRIM8, TRIO, TRIOBP, TRIR, TRMT10C, TRPS1, TSC22D1, TSC22D2, TSC22D3, TSHZ2, TSKU, TSPAN4, TSPAN5, TSPAN8, TSPAN9, TSPO, TSPYL1, TTC28, TTC3, TUBA1A, TUBA1B, TUBA1C, TUBB, TUBB2A, TUBB4B, TUBB6, TUSC3, TWIST2, TWSG1, TXLNG, TXN, TXNIP, TXNRD1, TYMP, U2AF1, UACA, UAP1, UBB, UBC, UBE2D3, UBE2E2, UBE2G2, UBE2I, UBE2L3, UBE2N, UBR2, UBR3, UCHL1, UCHL3, UCK2, UGCG, UGDH, UGP2, UNC5B, UNC5C, UPF2, UQCR10, UQCRFS1, UQCRH, USP12, USP36, USP53, USP9X, UST, UTP3, UTP4, UTRN, VAMP2, VAMP5, VASH2, VASN, VAT1, VCAN, VCL, VEGFA, VEGFD, VGLL3, VIM, VIT, VKORC1, VPS13B, VSIR, WARS1, WDFY3, WDR1, WDR43, WDR45B, WDR83OS, WLS, WNK1, WSB1, WT1, WTAP, WWOX, WWTR1, XBP1, XRCC5, XRN2, XYLT1, YAP1, YBX1, YBX3, YIF1A, YWHAB, YWHAE, YWHAG, YWHAH, YWHAQ, YWHAZ, YY1, ZBTB16, ZBTB20, ZBTB21, ZC3H11A, ZC3H12A, ZC3H15, ZC3HAV1, ZCCHC7, ZDHHC9, ZEB1, ZEB2, ZFAND2A, ZFAND3, ZFAND5, ZFHX3, ZFP36, ZFP36L1, ZFP36L2, ZFPM2, ZFYVE21, ZHX2, ZMYM4, ZNF106, ZNF331, ZNF385A, ZNF428, ZNF521, ZNF593, ZNF800, ZNHIT1, ZPR1, ZRANB2, ZSWIM6, ZYX

Column: ijbsv20p5027s2.xlsx-Table_S11-Table_S11_DEGs_for_recipient-derived_fibroblasts_from_kidney_allograft_Suryawanshi_et_al
Genes (1037): A2M, ABCB7, ABCG1, ABHD14A, ABI3BP, ABL2, ABLIM1, ABRACL, ACADM, ACADS, ACAT1, ACKR3, ACTA2, ACTB, ADAM15, ADAMTS5, ADAMTSL4, ADH1C, ADI1, ADIRF, ADSS2, AEBP1, AFF1, AFTPH, AGAP1, AGTR1, AGTRAP, AHNAK, AHNAK2, AIF1L, AIG1, AK3, AKAP1, AKAP11, AKAP12, AKAP9, AKT3, ALDH2, ALG3, ANAPC10, ANAPC4, ANKRD35, ANKRD6, ANOS1, ANP32A, ANP32B, ANP32E, ANXA1, ANXA2, ANXA4, ANXA7, AOX1, AP1S1, AP3S1, APLP2, APOLD1, APPL1, ARHGAP42, ARL2BP, ARL4D, ARL6IP5, ARNT, ARPC1B, ARPC2, ARPC3, ARPC4, ARPC5, ASF1A, ASPH, ASXL2, ATG3, ATIC, ATOX1, ATP5F1A, ATP5MC2, ATP5PB, ATP6V1F, ATRAID, AXL, B3GNT8, B4GALT5, BAG1, BAG3, BANF1, BAZ2B, BCDIN3D, BCKDK, BCL7B, BGN, BIN2, BLVRB, BNC2, BORCS7, BRK1, BST2, BTBD10, BTF3, BTG2, C12orf75, C15orf61, C16orf89, C17orf58, C18orf21, C1GALT1, C1QTNF3, C1QTNF4, C1R, C1S, C1orf21, C2orf76, C3, C3orf38, C7, C9orf78, CALD1, CAMK1D, CAMLG, CAPG, CAPN2, CAPZA2, CARHSP1, CARMIL1, CASP4, CAST, CAT, CAV1, CAV2, CAVIN1, CBLB, CBX1, CCDC107, CCDC51, CCDC80, CCDC90B, CCDC93, CCDC97, CCL19, CCL2, CCL21, CCN5, CCND3, CCNG2, CCNI, CCNQ, CCT2, CCT4, CCT8, CD151, CD2, CD248, CD34, CD37, CD48, CD52, CD55, CD68, CD69, CD9, CDA, CDC14B, CDKN2A, CDO1, CDON, CEBPG, CELF2, CEP170, CEP41, CEPT1, CERCAM, CERS4, CES2, CFAP298, CFD, CFH, CFHR1, CFL2, CHCHD1, CHCHD3, CHM, CHMP2B, CHRAC1, CHRDL1, CHURC1, CIAO2B, CILP, CKS1B, CLEC11A, CLEC2B, CLEC3B, CLIC1, CLOCK, CLPTM1, CLTC, CLU, CMSS1, CMTM7, COA3, COA8, COASY, COL18A1, COL1A2, COL4A2, COL4A4, COLEC11, COLEC12, COMMD8, COMT, COPB1, COPS7A, COPS8, COQ5, CORO1A, CORO1B, COTL1, COX11, COX16, COX5A, COX6C, COX7B, COX8A, CPE, CPQ, CPZ, CRABP2, CRELD1, CRIP1, CRY1, CRYAB, CSNK1A1, CSRP1, CST3, CSTA, CSTB, CSTF2T, CTDNEP1, CTHRC1, CTNNA1, CTSB, CTSF, CTSH, CTSK, CWC15, CXCL12, CXCL14, CXCR4, CYBA, CYBRD1, CYC1, CYP1B1, CYSTM1, DAB2, DAZAP1, DBN1, DCAF10, DCAF16, DCK, DCLK1, DCN, DDAH2, DDIT4, DDX50, DEK, DHPS, DHRS7, DMAP1, DNAJC16, DNASE2, DNM1, DNMT1, DOCK7, DPT, DPYSL3, DRG1, DSTN, DTD1, DUSP1, E2F6, EBNA1BP2, ECHDC1, ECI1, ECRG4, EDNRB, EEF1A1, EEF1AKMT2, EEF1B2, EEF2K, EEFSEC, EGLN1, EHMT2, EIF2S3, EIF3B, EIF3F, EIF3I, EIF4EBP1, EIF4G1, EIF5, EIF5B, ELOVL5, ELOVL6, ELP5, EMC1, EMC8, EMCN, EMILIN1, EMP1, EMP3, ENG, ENO1, ENSA, EPAS1, EPB41L3, EPHA3, EPSTI1, ERGIC1, ERICH1, ERLIN2, ERO1A, ERP29, ESD, ESF1, ETFA, ETFRF1, EVI2A, F10, FABP3, FAIM, FAM114A2, FAM174C, FAM180B, FAM184B, FAM228A, FAM229B, FAM3C, FANCG, FAP, FBL, FBLN2, FBLN5, FBN1, FBXL3, FBXL5, FBXO6, FBXO7, FBXO8, FBXW11, FCGRT, FDX1, FER, FGF18, FGFR1, FHL1, FHL2, FILIP1L, FLAD1, FLII, FMO3, FOS, FOXN3, FOXO3, FRA10AC1, FRYL, FRZB, FSTL1, FTH1, FTL, FTSJ1, FUBP3, FXYD5, FYB1, FYRD1, FZD6, GABPA, GADD45B, GALNT2, GALT, GAS7, GBP4, GET3, GFUS, GGT5, GGT7, GIMAP1, GIMAP7, GLO1, GLRX3, GLS, GLT8D1, GLUL, GNAQ, GNB2, GNG11, GNG12, GNL3, GOLGA3, GPC3, GPNMB, GPR108, GPSM2, GPSM3, GPX3, GPX4, GRB2, GRIN2A, GRSF1, GSK3A, GSK3B, GSN, GSTA1, GTF2A2, GTF3A, GTF3C5, GUSB, H3-3B, H4C3, HACD4, HADHB, HBP1, HCFC1R1, HCST, HDAC2, HEBP2, HEG1, HERPUD1, HES1, HEXB, HIGD2A, HINT1, HM13, HMCN1, HMCN2, HNRNPA1, HNRNPC, HNRNPLL, HOXC8, HOXD8, HRAS, HSD17B11, HSD3B7, HSDL2, HSPA14, HSPA9, HSPE1, HTR2A, HTRA1, HTRA3, ICAM3, IDH3A, IFI27, IFITM1, IFITM2, IFITM3, IFNAR1, IFNAR2, IFNGR2, IFT22, IGF1, IGFBP3, IGFBP6, IGFBP7, IL10RB, IL13RA1, IL7R, ILK, IMP3, INAFM1, ING1, IP6K2, IPO9, IQCE, IRF2, IRS1, ISG20, ITCH, ITFG1, ITGA1, ITGB1BP1, ITM2A, JOSD1, JPT1, JTB, JUN, JUND, KATNBL1, KCNJ8, KDM2B, KIF22, KLF4, KLHL28, KMT2A, KRCC1, LACTB2, LAP3, LAPTM4A, LAPTM5, LDAF1, LDHA, LEO1, LEPR, LGALS1, LGALSL, LGMN, LINS1, LMNA, LOXL1, LRRC42, LRRFIP1, LRRN4CL, LSM2, LSM4, LSM5, LSP1, LST1, LTB, LTBP2, LY96, LYAR, LYSET, MAMDC2, MARCKS, MATN2, MATN4, MBOAT2, MCRIP1, MCUB, MDH2, MED13L, MED21, MED30, MED4, MED8, MEOX2, MEST, METTL14, MFAP4, MFAP5, MFF, MGMT, MGP, MGST1, MGST3, MIDN, MIF, MINPP1, MITD1, MMGT1, MMP2, MORC4, MOSPD3, MOXD1, MPC1, MPLKIP, MPST, MRPL13, MRPL2, MRPL4, MRPS14, MRPS16, MRPS18C, MRPS34, MRPS35, MSRA, MT-ATP6, MT-CO1, MT1M, MTA2, MTERF1, MTERF4, MTF1, MTHFD2, MTIF3, MTPAP, MTRES1, MTREX, MUC12, MYADM, MYLIP, MYLK, NAAA, NAV1, NCBP2AS2, NCK1, NCOR2, NDRG2, NDUFA7, NDUFA9, NDUFAF2, NDUFB5, NDUFB9, NDUFC2, NDUFS8, NFE2L2, NFIA, NFIB, NFIC, NFKBIZ, NIBAN1, NIFK, NIN, NINJ2, NIPSNAP2, NIT1, NKG7, NMB, NNMT, NOAZFP, NOP14, NPC2, NPEPPS, NPM1, NPR1, NPY1R, NQO1, NR2F1, NR2F2, NR4A2, NR4A3, NRP1, NSMAF, NSMCE1, NSUN6, NT5E, NTAN1, NUCLEOLIN, NUDCD2, NUDCD3, NUDT14, NUDT16, NUPR1, OAF, OAZ1, OGN, OLFML1, OLFML2B, OPTN, OSBPL1A, OSER1, OSR2, OSTC, PABPC1, PAIP1, PAM, PAMR1, PCMT1, PCNP, PCOLCE2, PDCD10, PDGFC, PDGFRB, PDGFRL, PDHA1, PDPN, PDS5B, PERP, PGM1, PHGDH, PHYH, PI16, PICALM, PIGB, PIGBOS1, PIGT, PIK3R1, PIN4, PLA2G2A, PLAAT3, PLAC8, PLAC9, PLBD1, PLEC, PLEKHA2, PLP2, PLXNC1, PMF1, PMP22, PMS1, PODN, POLR1F, POLR2J, POLR2L, POLR3GL, POSTN, PPDPF, PPIB, PPIC, PPM1M, PPP1CA, PPP1CC, PPP1R14A, PPP1R14B, PPP1R15A, PPP3CA, PPP4C, PPP4R3B, PPT1, PRDX4, PRDX5, PRELID1, PRELP, PRKACB, PRKAR1A, PROCR, PRRX1, PSMC5, PSMD6, PTGES, PTGFR, PTGFRN, PTN, PTPN11, PTPRC, PTPRCAP, PTS, PXK, PYCR1, RAB11B, RAB29, RAB2A, RAB32, RAB33B, RAB3IL1, RAB9A, RABEPK, RABGEF1, RALA, RAMP2, RAN, RANGRF, RAP1B, RAP2C, RARG, RASD1, RBBP7, RBM22, RBM7, RBM8A, RBP1, RBP4, RCC1L, RCHY1, REL, REXO2, RGS10, RHBDD3, RHEB, RHOA, RINL, RIPK2, RNASE4, RNF130, RNF146, RNF149, RNF170, RNF181, RNF187, RNF19A, RNF41, RNH1, ROCK2, ROMO1, RP9, RPIA, RPL10, RPL10A, RPL11, RPL14, RPL15, RPL17, RPL18A, RPL26, RPL27A, RPL34, RPL35A, RPL36A, RPL36AL, RPL39, RPL4, RPL41, RPL5, RPL7, RPL7L1, RPLP1, RPN2, RPS10, RPS13, RPS14, RPS15, RPS15A, RPS18, RPS19, RPS2, RPS20, RPS27, RPS28, RPS29, RPS3A, RPS5, RPS6KA2, RPS6KA5, RPS9, RPUSD3, RSBN1, RSL24D1, RSPRY1, RTN3, RTN4, RUSF1, S100A10, S100A11, S100A13, S100A4, S100A6, SARAF, SASS6, SAT1, SC5D, SCARA5, SCO2, SCYL2, SDC2, SDCBP, SDF2, SDHB, SDHC, SEC11A, SEC22C, SEC23A, SEC24A, SELENOK, SEMA3B, SEMA3C, SERF2, SERPINE2, SERPINF1, SERPING1, SET, SETD7, SFRP1, SFRP2, SFRP4, SFSWAP, SGPP1, SH3BGRL3, SH3GLB2, SH3PXD2B, SHARPIN, SHKBP1, SIAH2, SIRT5, SIRT7, SIT1, SLC1A7, SLC25A11, SLC25A36, SLC25A39, SLC25A4, SLC38A1, SLC39A10, SLC44A2, SLC71A2, SLC7A1, SLIT3, SLPI, SMAD4, SMIM14, SMOC2, SNAPC1, SNF8, SNRNP35, SNX12, SNX17, SNX3, SOAT1, SOD3, SORBS3, SP110, SPESP1, SQOR, SRGN, SRI, SRPX, SRRM1, SRSF9, SSPN, ST13, STEAP2, STK38, STK39, STMP1, STON2, STRN3, STX10, STX7, SUMO2, SWSAP1, SYF2, TAF12, TAGLN, TBC1D12, TCEA3, TCEAL4, TCEAL7, TCF21, TCF4, TCF7, TCF7L1, TCF7L2, TCTN1, TEX30, TFAP4, TFCP2, TFDP1, TFG, THBS2, THBS4, THG1L, THOC7, TIMM13, TIMP2, TINAGL1, TKT, TM2D1, TM9SF2, TMA7, TMED2, TMEM11, TMEM120B, TMEM14A, TMEM160, TMEM176A, TMEM176B, TMEM179B, TMEM230, TMEM39A, TMF1, TMSB10, TMUB1, TNC, TNFAIP6, TNFSF10, TNNT3, TOP2B, TOR1A, TP53I13, TPGS2, TPM2, TPM3, TPMT, TPPP3, TRADD, TRAM1, TRAPPC13, TRAPPC3, TRIM23, TRIP10, TRMT6, TSHZ2, TSPO, TUBA1A, TUBB6, TWF2, TXN2, TXNDC11, TYK2, TYROBP, UAP1, UBAC2, UBE2A, UBE2D4, UBE2E3, UBE2G1, UBE2V2, UBE3A, UBR4, UBTD2, UCP2, UFD1, UGP2, UNC119, UQCR11, UQCRB, UTRN, VAMP2, VAMP8, VAPA, VAT1, VCAM1, VCL, VDAC1, VIM, VKORC1, VPS26B, VPS26C, VPS28, VPS29, VPS41, WAPL, WAS, WASHC3, WDFY1, WDFY3, WDR33, WDR46, WIPF1, WLS, WNT10B, XG, YBX1, YBX3, YWHAE, YWHAG, YWHAH, YY1AP1, ZBED8L, ZBTB44, ZC3H15, ZC3H6, ZCCHC14, ZCCHC9, ZCWPW1, ZDHHC17, ZDHHC20, ZDHHC3, ZDHHC9, ZEB1, ZFAND1, ZFP36L1, ZFYVE1, ZNF22, ZNF264, ZNF268, ZNF385A, ZNF524, ZNF639, ZNF706, ZNF738, ZSCAN26, ZSWIM7
